Paper: PMC4705078
Source: Rummagene, which extracts columns of genes from supplementary tables. Genes are given as human symbols even where the study used another organism, and not in the table's order.

Column: 40064_2015_Article_1640.nxml--Bos_Taurus
Caption: also. The putative functions of these helicases have been summarized in Tables 3 and **4**  Putative functions of DHX membersDHX8DHX9DHX15DHX16DHX29DHX30DHX32DHX33DHX34DHX35DHX36DHX37DHX38DHX40DHX57DHX58
Genes (33): DDX20 DDX59 DDX56 DDX41 DDX49 DDX54 DDX39A DDX53 DDX24 DDX50 DDX17 DDX1 DDX4 DDX19B DDX6 DDX47 DDX42 DDX27 DDX55 DDX23 DDX3Y DDX19A DDX46 DDX3X DDX51 DDX31 DDX10 DDX43 DDX39B DDX5 DDX52 DDX28 DDX25

Column: 40064_2015_Article_1640.nxml--Human
Genes (9): DHX32 DHX29 DHX57 DHX15 DHX8 DHX58 DHX37 DHX38 DHX34

Column: 40064_2015_Article_1640.nxml--Unnamed_0; 40064_2015_Article_1640.nxml--Protein
Genes (16): DHX38 DHX37 DHX36 DHX16 DHX30 DHX58 DHX32 DHX8 DHX35 DHX33 DHX15 DHX40 DHX34 DHX57 DHX9 DHX29
